Source: Rummagene, which extracts columns of genes from supplementary tables. Genes are given as human symbols even where the study used another organism, and not in the table's order.

Genes (28): B2M, CASP8, CDKN2A, CTCF, CUL3, EP300, EPHA2, FAT1, FBXW7, FOSL2, HLA-A, HLA-B, HRAS, KDM6A, KRT5, NFE2L2, NOTCH1, NSD1, PIK3CA, POM121L12, PTEN, RASA1, RB1, SMAD4, STX11, TGFBR2, TP53, ZNF750
Column: DataSheet_2.xlsx-Table_S4-Table_S4_Identification_of_significantly_mutated_genes_in_head_and_neck_cancer
Caption: Click here for additional data file

Genes (310): AARSD1, AATF, ADAP2, ADSL, AIFM1, AIMP1, AIMP2, AKIP1, ALG13, AMZ2, ANAPC10, ANKRD18A, ANP32A, ANP32B, ASAH2B, ASNS, ATIC, ATP5MC2, AUP1, B3GALNT1, BET1, BIRC5, BIVM, BOD1, BUD23, C1D, C1GALT1C1, C7orf25, CALM2, CALM3, CALR, CCDC43, CCDC59, CCNC, CCNE2, CCT4, CCT7, CCT8, CDC26, CEBPZOS, CERS5, CFAP20, CFAP36, CHAC2, CHD1L, CHRNA5, CIAPIN1, CKS2, CLK3, CMC2, CMSS1, CNIH4, COPS2, COPS6, COPZ1, COX20, COX7A2L, CRIPT, CRLS1, CRYZL1, CSNK2A2, CYB5B, CYCS, DCTD, DDX10, DDX19A, DDX19B, DDX56, DGUOK, DNAJA2, DNAJB11, DNAJC19, DNAJC25, DNTTIP1, DOT1L, DPH6, DPY30, DRG1, DYNC2LI1, EID1, EIF1, EIF2B4, EIF2S2, EIF3J, EMC8, EMD, ERAL1, ERCC2, ERCC5, ESD, ETFA, EWSR1, EXOSC2, EXOSC6, EXOSC7, FAM216A, FAM241B, FBXO22, FBXO7, FIBP, FITM2, FUNDC1, FXR1, GAR1, GARS1, GDF11, GDI1, GEMIN6, GGCT, GLA, GLRX5, GOT2, GTF2A2, GTF2F2, HAX1, HDIP1, HEATR3, HNRNPC, HOXA10, HOXB7, HPRT1, HSP90AA1, HSP90B1, IAH1, IFT20, IMP4, IST1, JMJD6, KARS1, KNSTRN, LCLAT1, LEMD2, LSM6, LSM8, MAGEF1, MAP2K7, MESD, METTL1, METTL5, MISO1, MKRN3, MOAP1, MORF4L2, MPLKIP, MRGBP, MRPL10, MRPL17, MRPL32, MRPL33, MRPS18C, MRPS23, MRPS5, MTFMT, MTHFD2, MTHFS, MTX2, NACA, NAT10, NBPF26, NCBP2, NDUFA12, NETO2, NFU1, NIFK, NKAP, NKRF, NMD3, NOB1, NOP58, NPM1, NR2C2, NRSN2, NUBPL, NUDCD2, NUP37, OGFOD1, OSTC, PARK7, PARN, PCBP2, PCGF1, PCGF2, PCMT1, PDAP1, PDCL3, PDF, PDGFA, PDIA3, PEX11A, PGRMC1, PHB1, PHF5A, PIGB, POGLUT2, POLD2, POLDIP2, POLR1D, POLR2C, POLR2H, PON2, PPA2, PPID, PRDM15, PREB, PRPS1, PRR13, PSMA1, PSMD10, PSME3IP1, PSMG1, PWP1, RABEPK, RAN, RANBP1, RBMX2, RCN1, RFXAP, RP9, RPF2, RSL1D1, RSL24D1, RTN4R, SAP18, SAR1A, SCCPDH, SCOC, SDHAF3, SEC11A, SEC62, SET, SF3B6, SFT2D1, SKIC8, SLC16A3, SLC25A17, SLC26A6, SLC35B1, SLC4A1AP, SMIM10L1, SMS, SNAPC5, SNRNP27, SNRPA1, SNRPD3, SNU13, SPCS1, SPG21, SRI, SRP14, SRSF9, SSB, ST13, STEEP1, STIP1, STK26, SUGT1, SUMO1, SUMO2, SUPT3H, TCEAL1, TCEAL3, TCEAL4, TERF2IP, THOC5, THUMPD2, TIMCC, TIMM17A, TIMM8A, TLCD5, TM2D3, TMA16, TMCO1, TMED4, TMED9, TMEM14B, TMEM177, TMEM97, TMSB15B, TOMM22, TOMM34, TOP1MT, TOR1A, TPI1, TRAF4, TRIAP1, TSEN15, TSPAN6, UBE2A, UBE2C, UNC50, UPRT, UTP14A, UTP3, UTP6, VBP1, VCF2, VDAC1, VMA12, VPS25, XRCC6, YIPF4, YIPF6, ZCRB1, ZDHHC4, ZMAT2, ZNF101, ZNF562, ZNF823, ZNG1E, ZNHIT3
Column: DataSheet_2.xlsx-Table_S5-Table_S5_Prognostic_analysis_of_311_m6A-related_DEGs_using_a_univariate_Cox_analysis
Caption: Click here for additional data file

Paper: PMC8670405
